Gene lists read by software from the paper's tables and supplementary files (Rummagene). Names were converted to human gene symbols, whatever the organism studied; row order is not kept.

Genes (14): AKT1, BRWD3, CCND2, EXT2, GPC3, HEPACAM, KIF7, MTOR, OFD1, PIK3CA, RIN2, SPRED1, STRADA, TBC1D7
Column: 41598_2022_Article_12953.nxml--Gene
Caption: and absolute brain size for any of the genes analyzed (p-adj > 0.05; Table **2**)  Results for Aim 2: Testing whether selection pressure on megalencephaly-associated genes is linked to measures of primate brain sizeLambdaEstAKT1BRWD3CCND2EXT2GPC3HEPACAMKIF7MTOROFD1PIK3CARIN2SPRED1STRADATBC1D7

Paper: PMC9239989
